Source: Rummagene, which extracts columns of genes from supplementary tables. Genes are given as human symbols even where the study used another organism, and not in the table's order.

Genes (6): NOD1, TLR3, TLR5, TLR4, FPR1, TLR9
Column: microorganisms-14-00075.nxml-Table_2-Member_s

Paper: PMC12843940
